Paper: PMC11317532
Source: Rummagene, which extracts columns of genes from supplementary tables. Genes are given as human symbols even where the study used another organism, and not in the table's order.

Column: 42003_2024_Article_6675.nxml-Table_3-DOWN
Genes (12): MT1E MX2 PRCD IFIT1 MX1 LRRC39 IFI44L ATP6V1B1 NEURL3 MT1X RSAD2 POU5F2
